Paper: PMC8634378
Source: Rummagene, which extracts columns of genes from supplementary tables. Genes are given as human symbols even where the study used another organism, and not in the table's order.

Column: FNR-65-7549.nxml--Symbol
Caption: the programs of MIFTS. According to MIFTS, the hits of cancers were listed in **Table 3**  Effects of dietary intervention with Colocasia esculenta Schott in relation with oncologyCYR61ANXA1VIMMetAP2HGFITGB5MIATNFRSF4EPHA2CEACAM1ITGAVFGFBP1PVRL4SEZ6LMUC16CD70S100A4ADAM8WFDC2hK11ESM1CA9GZMHTNFRSF19
Genes (23): ADAM8, ANXA1, CA9, CCN1, CD70, CEACAM1, EPHA2, ESM1, FGFBP1, GZMH, HGF, ITGAV, ITGB5, KLK11, MIA, MUC16, NECTIN4, S100A4, SEZ6L, TNFRSF19, TNFRSF4, VIM, WFDC2
